Gene lists read by software from the paper's tables and supplementary files (Rummagene). Names were converted to human gene symbols, whatever the organism studied; row order is not kept.

Genes (17): ANO10, ATL1, ATP1A3, CAPN1, CTNNB1, CYP7B1, DNM1L, KIF5A, PI4KA, PLP1, PNPLA6, REEP1, SACS, SPAST, SPG11, SPG7, SYNE1
Column: MDC3-12-1346.nxml-TABLE_1-Gene

Genes (6): ANO10, DNM1L, SACS, SPAST, SPG11, SPG7
Column: MDC3-12-1346.nxml-TABLE_3-Unnamed_0

Genes (10): ATP1A3, CAPN1, CTNNB1, DNM1L, PI4KA, REEP1, SACS, SPAST, SPG11, SPG7
Column: MDC3-12-1346-s003.docx-0-Causative_Gene

Paper: PMC12481434
